Source: Rummagene, which extracts columns of genes from supplementary tables. Genes are given as human symbols even where the study used another organism, and not in the table's order.

Genes (1167): AATF, ABCD3, ABCF1, ABCF2, ABLIM3, ACAA2, ACADVL, ACAP1, ACAT1, ACSL1, ACTB, ACTBL2, ACTG1, ACTL6A, ACTN1, ACTN4, ACTR2, ACTR3, ADNP, AFDN, AFF1, AFF4, AFG3L2, AGFG1, AGK, AHCTF1, AHNAK, AHNAK2, AIFM1, AKAP13, AKAP17A, AKAP8, AKAP8L, AKAP9, ALB, ALDH3A2, ALDOA, ALDOC, ANKHD1, ANKRD11, ANPEP, ANXA1, AP1G1, AP1M1, AP2A1, AP2A2, AP2B1, AP2M1, AP2S1, AP3D1, APOA1, ARCN1, ARGLU1, ARHGAP23, ARHGDIA, ARHGEF2, ARL6IP4, ARMCX5, ARPC1A, ARPC1B, ARPC2, ARPC3, ARPC4, ARPC5, ARPC5L, ARRB2, ASPH, ATAD3A, ATAD3B, ATP1A1, ATP2A2, ATP5F1A, ATP5F1B, ATP5F1C, ATP5MF, ATP5MG, ATP5MK, ATP5PO, ATRX, ATXN2L, ATXN7, ATXN7L3, BACC1, BAG2, BAG3, BAIAP2, BANF1, BASP1, BBX, BCAS2, BCLAF1, BDH1, BLM, BLVRB, BMI1, BMP2K, BOP1, BPTF, BRI3BP, BRIX1, BTBD10, BTBD2, BUD13, C11orf98, C1QBP, C1orf35, C2CD2, C5, C6, C8A, C8B, C8G, C9, CAAP1, CACTIN, CAD, CALD1, CALML3, CALML5, CALU, CAND1, CAPN1, CAPN2, CAPRIN1, CAPZA1, CAPZA2, CAPZB, CARD6, CARM1, CAV1, CAV2, CAVIN1, CAVIN2, CAVIN3, CBX1, CBX3, CBX4, CBX8, CCDC124, CCDC47, CCDC59, CCN1, CCNL1, CCSER2, CCT2, CCT3, CCT4, CD109, CD44, CD59, CDC42, CDC42BPA, CDC5L, CDH13, CDK17, CDK5RAP2, CDK9, CEBPZ, CENPV, CEP131, CEP170, CEP170B, CEP350, CEP43, CEP97, CEPT1, CFAP410, CFL1, CHCHD3, CHD4, CHD9, CHERP, CHTOP, CIRSR, CISD3, CKAP4, CKB, CLIC1, CLINT1, CNIH4, CNOT12, CNP, COL17A1, COL1A2, COPA, COPB1, COQ8A, COQ8B, COX20, COXFA4, CP, CPSF1, CPSF2, CPSF3, CPSF4, CPT1A, CPVL, CRIP2, CS, CSNK1A1, CSNK1D, CSNK1E, CSRP1, CSTA, CTNND1, CTSB, CTTN, CTU1, CWC25, CWF19L2, CXXC1, CYC1, CYFIP1, DAB2IP, DAXX, DCD, DDAH1, DDB1, DDX1, DDX17, DDX18, DDX23, DDX27, DDX28, DDX41, DDX5, DDX52, DDX54, DDX55, DDX56, DDX6, DDX60, DDX60L, DEK, DERL2, DHCR7, DHX15, DHX37, DHX9, DIDO1, DKC1, DLG5, DMAC2, DNAH8, DNAJA1, DNAJA2, DNAJA3, DNAJB11, DNAJB6, DNAJC10, DNAJC16, DNAJC21, DNTTIP1, DOCK7, DPM1, DPY30, DPYSL2, DRG1, DSC1, DSG1, DSG2, DSG3, DSP, DST, DTWD2, DTX3L, DUSP11, DYNC1H1, DYNC2I1, DYNLL1, DYNLL2, ECHDC1, EEF1D, EEF1E1, EEF1G, EEF2, EEFSEC, EFTUD2, EHD2, EHMT1, EHMT2, EIF2B4, EIF2S1, EIF2S2, EIF3D, EIF4A3, EIF5B, EIF6, ELAVL1, ELFN2, ELL, ELL2, ELOA, ELOB, ELOC, ELP3, EMD, ENO1, ENO3, ENY2, EPB41L4B, EPN1, EPRS1, ERCC3, ERH, ERLIN1, ERLIN2, ESF1, EWSR1, EXD2, EXOC1, EXOC2, EXOC4, F2, FAF2, FAM120A, FAM120B, FAM120C, FAM193A, FAM76A, FAM76B, FARP1, FARP2, FARSA, FASN, FASTKD5, FAU, FBXO45, FHL1, FHL2, FIP1L1, FIZ1, FLG, FLG2, FLNA, FLNB, FMOD, FMR1, FN1, FOXP2, FRG1, FSTL1, FTSJ3, FUS, FXR1, G3BP1, G3BP2, GAPDH, GAR1, GATAD2B, GCDH, GCN1, GHDC, GIPC1, GLUL, GLYR1, GNAI2, GNB1, GNG12, GNL2, GNL3, GNL3L, GNPAT, GPATCH4, GPATCH8, GRIP2, GRN, GSTP1, GTF2H1, GTF2H4, GTF2I, GTF3C3, GTPBP4, GTPBP6, H1-0, H1-1, H1-10, H1-2, H1-3, H1-4, H1-5, H4C1, HACD3, HADHA, HADHB, HAX1, HDAC1, HDAC2, HELZ, HERC2, HIGD1A, HMGXB4, HNRNPA2B1, HNRNPD, HNRNPDL, HNRNPF, HNRNPH1, HNRNPH2, HNRNPK, HNRNPM, HNRNPU, HNRNPUL1, HOOK2, HOXA5, HP1BP3, HRNR, HSBP1, HSD17B12, HSP90AA1, HSP90AB1, HSP90B1, HSPA5, HSPA8, HSPA9, HSPB1, HSPD1, HSPE1, HTRA1, IARS1, IFI16, IGF2BP2, IGF2BP3, IGFBP2, IGFBP3, IGFBP4, IGFBP5, IGFBP7, ILF3, ILK, IMMT, IMP3, IMP4, INAVA, INTS6, IPO5, IPO9, IQGAP1, IQSEC1, ITGA6, ITGB4, JADE1, JUP, KANK2, KAT2A, KCMF1, KEAP1, KHDRBS1, KIAA1217, KIF13B, KIF14, KIF23, KIF2A, KNOP1, KPNB1, KPRP, KRT1, KRT10, KRT13, KRT14, KRT15, KRT16, KRT17, KRT18, KRT19, KRT2, KRT3, KRT4, KRT5, KRT6A, KRT6B, KRT6C, KRT7, KRT72, KRT79, KRT8, KRT85, KRT9, KTN1, LAMA3, LAMB1, LAMB3, LAMC1, LAMC2, LARP1, LARP4B, LAS1L, LASP1, LBR, LDHA, LDHB, LGALS1, LGALS3, LGALS3BP, LIMS1, LLPH, LMNA, LMNB1, LMO7, LOX, LRPPRC, LRRC59, LTN1, LTV1, LUC7L, LUC7L2, LUC7L3, LUZP1, LYAR, LYZ, MACF1, MACROH2A1, MAGOH, MAGOHB, MAGT1, MAP3K20, MAP3K3, MAP4K4, MAP7, MAP7D1, MAP7D3, MAPKAP1, MAPKBP1, MARK2, MARK3, MAST2, MAST3, MAST4, MATR3, MBNL1, MBNL2, MCM3AP, MCM7, MDH1, MED19, MGST1, MGST3, MICOS13, MIDEAS, MIF, MINK1, MKRN2, MLF2, MLLT1, MMP19, MMS19, MOV10, MPHOSPH10, MPHOSPH8, MPRIP, MRPL14, MRPL16, MRPL22, MRPL24, MRPL30, MRPL4, MRPL41, MRPS12, MRPS15, MRPS21, MRPS34, MSH6, MSL1, MSN, MT-CO2, MT1F, MTA2, MTCL1, MTCL2, MTDH, MTFR1L, MTMR1, MTO1, MTREX, MTUS1, MYBBP1A, MYCBP2, MYH10, MYH14, MYH9, MYL6, MYL6B, MYO1B, MYO1C, MYO1D, MYO1E, MYO5A, MYO5C, MYO6, MYO9A, MYO9B, NAMPT, NAT10, NAV2, NBR1, NDE1, NDUFA11, NDUFA9, NDUFB4, NDUFS1, NEK1, NFKBIL1, NFS1, NFX1, NFXL1, NGDN, NHSL3, NIFK, NKTR, NMT1, NOB1, NOC3L, NOC4L, NOL12, NOL9, NOM1, NONO, NOP14, NOP16, NOP53, NOP56, NOP58, NOP9, NPM1, NRDE2, NT5E, NTPCR, NUCLEOLIN, NUFIP1, NUFIP2, NUMA1, NUMB, NUP153, NUP205, NUP214, NUP62, NUP88, NUP98, OCIAD2, OTUD4, OXA1L, P4HA1, P4HA2, P4HB, PABPC1, PABPC4, PAICS, PAK1IP1, PAK6, PAN3, PARD3, PARK7, PARL, PARP1, PATZ1, PC, PCBP1, PCID2, PCK2, PCM1, PDCD6, PDE7A, PDHB, PDIA3, PDLIM5, PDLIM7, PDZD11, PEA15, PEBP1, PELP1, PES1, PFKFB1, PFKP, PFN1, PGAM5, PGK1, PHB2, PHC2, PHC3, PHF6, PHF8, PHGDH, PHLDB2, PKM, PKP2, PKP3, PKP4, PLCD3, PLEC, PLEKHA5, PLEKHA6, PLG, PLRG1, PML, PNPLA6, POLDIP3, POLR1G, POM121, POM121C, PPHLN1, PPIA, PPIB, PPIG, PPIL1, PPIL3, PPP1CB, PPP1R12A, PPP1R13B, PPP1R13L, PPP6C, PPT1, PPTC7, PRDX1, PRDX4, PRDX5, PRDX6, PREX2, PRKAR1A, PRKAR2A, PRKDC, PRMT1, PRMT5, PRP4K, PRPF19, PRPF38B, PRPF6, PRPF8, PRRC2B, PRRC2C, PSMD5, PTDSS1, PTGES, PTMA, PTPMT1, PTPN13, PTPN14, PTPN3, PTPRK, PTPRT, PUF60, QPCTL, RAB34, RABL6, RACGAP1, RACK1, RAE1, RAI14, RALGAPA1, RALGAPB, RAN, RAPGEF6, RARS1, RARS2, RASAL2, RBBP4, RBBP5, RBBP6, RBBP7, RBFA, RBM14, RBM17, RBM22, RBM25, RBM39, RBM8A, RBMX2, RCN1, RCN2, RECQL, RER1, RFC1, RFC2, RFC3, RFC4, RFC5, RGL2, RHBDF2, RICTOR, RING1, RIOK1, RIOX1, RNASEL, RNF2, RNF213, RNF7, RP9, RPL10, RPL10A, RPL11, RPL12, RPL13, RPL13A, RPL14, RPL15, RPL17, RPL18, RPL18A, RPL19, RPL21, RPL22, RPL22L1, RPL23, RPL23A, RPL24, RPL26, RPL26L1, RPL27, RPL27A, RPL28, RPL29, RPL3, RPL30, RPL31, RPL32, RPL34, RPL35, RPL36, RPL36A, RPL36AL, RPL37, RPL37A, RPL38, RPL4, RPL5, RPL6, RPL7, RPL7A, RPL8, RPL9, RPLP1, RPLP2, RPN1, RPN2, RPP30, RPP38, RPS10, RPS11, RPS12, RPS13, RPS14, RPS15, RPS15A, RPS16, RPS17, RPS18, RPS19, RPS19BP1, RPS2, RPS20, RPS23, RPS24, RPS25, RPS27, RPS27L, RPS28, RPS29, RPS3, RPS3A, RPS5, RPS6, RPS7, RPS8, RPS9, RPSA, RRBP1, RRP1, RRP12, RRP15, RRP1B, RSBN1, RSBN1L, RSL24D1, RTCB, RTRAF, RUVBL1, RUVBL2, S100A14, S100A16, S100A6, SACK1A, SACK1B, SACK1F, SACK1H, SAMM50, SAP30BP, SART1, SAV1, SBF1, SBF2, SCAF1, SDAD1, SDC1, SDC4, SEC13, SEC16A, SEC61A1, SEC61B, SENP1, SERBP1, SERPINB5, SERPINC1, SERPINH1, SETD5, SF3B1, SF3B2, SF3B3, SF3B4, SF3B5, SF3B6, SFN, SFPQ, SFRP1, SFXN3, SFXN4, SGF29, SGO2, SGPL1, SH3RF2, SHROOM3, SINHCAF, SIPA1L2, SKP1, SLAIN2, SLC16A1, SLC16A3, SLC16A7, SLC25A1, SLC25A10, SLC25A11, SLC25A12, SLC25A13, SLC25A22, SLC25A3, SLC25A4, SLC25A40, SLC25A5, SLC25A6, SLC2A1, SLC35E1, SLC3A2, SLC7A5, SLIT2, SLTM, SLU7, SLX9, SMARCA5, SMARCC1, SMG8, SMTN, SNAP23, SNAPIN, SND1, SNRNP200, SNRNP40, SNRPD2, SNRPD3, SNRPE, SNTB2, SNU13, SNW1, SON, SPARC, SQOR, SQSTM1, SREK1, SREK1IP1, SRP14, SRP68, SRP72, SRP9, SRPK1, SRRM1, SRRM2, SRSF11, SSBP1, SSR3, SSR4, STEEP1, STOM, STON2, STT3B, SUPT20H, SUPT3H, SUPT7L, SURF4, SURF6, SVIL, SYNCRIP, TADA1, TADA2B, TADA3, TAF10, TAF15, TAF2, TAF5L, TAF6L, TAGLN, TAGLN2, TARDBP, TASOR, TASOR2, TBL2, TBX2, TCERG1, TCOF1, TCP1, TEC, TECR, TEX10, TFAM, TFB2M, TFG, TFPI, TGFBI, THBS1, THRAP3, TIMM13, TIMM50, TIMMDC1, TIMP3, TJP2, TKT, TLN2, TMCO1, TMED10, TMEM126A, TMEM165, TMEM209, TMEM33, TMOD3, TMPO, TMSB10, TMSB4X, TNC, TNRC6B, TNS4, TOMM20, TOMM7, TOP1, TOPORS, TOR1AIP1, TOR1AIP2, TPI1, TPM1, TPM3, TPM4, TPT1, TRAF2, TRAF4, TRAFD1, TRERF1, TRIM25, TRIM28, TRIM29, TRIM8, TRIP6, TRMT10C, TRMT61B, TRPS1, TRRAP, TSLIG3A, TSPO, TSR1, TSR3, TTC3, TUBA1B, TUBA1C, TUBA4A, TUBAL3, TUBB, TUBB3, TUBB4A, TUBB4B, TUBB6, TUBB8, TUBGCP2, TUBGCP3, TUBGCP4, TUBGCP6, TUFM, TWF1, TXN, TYK2, U2AF2, U2SURP, UBA1, UBA52, UBAC2, UBAP2, UBAP2L, UBXN1, UNC45A, UPF1, UPF2, UPF3B, UQCC5, UQCR10, UQCRC2, UQCRQ, USP31, USP43, USP54, USP9X, UTP3, VAV2, VCL, VCP, VDAC1, VDAC2, VEZF1, VIM, VPS8, VRK2, VTN, VWA8, WDR18, WDR33, WDR77, WIZ, XPO1, XPOT, XRCC6, YBX1, YBX3, YIPF5, YLPM1, YME1L1, YTHDF2, YWHAB, YWHAE, YWHAG, YWHAH, YWHAQ, YWHAZ, YY1, ZBED6, ZBTB1, ZBTB21, ZBTB5, ZC2HC1A, ZC3H18, ZC3H8, ZC3HAV1, ZCCHC17, ZFC3H1, ZFP64, ZKSCAN1, ZKSCAN4, ZKSCAN8, ZMYM4, ZNF106, ZNF148, ZNF219, ZNF281, ZNF316, ZNF462, ZNF467, ZNF512, ZNF512B, ZNF593, ZNF598, ZNF638, ZNF668, ZNF687, ZNF706, ZNF740, ZNF770, ZNF800
Column: elife-44597-fig2-data1.xlsx-Raw_MCF10A_D1057A_vs_WT-Gene_names

Genes (1313): AARS1, AATF, ABCD3, ABCF1, ABCF2, ABLIM3, ACAA2, ACACA, ACACB, ACADVL, ACAP1, ACAT1, ACOT9, ACSL1, ACTB, ACTBL2, ACTG1, ACTL6A, ACTN1, ACTN4, ACTR2, ACTR3, ACTR5, ADD1, ADNP, ADRM1, ADSS2, AFF1, AFF4, AFG3L2, AGAP3, AGFG1, AGK, AHCTF1, AHCY, AHNAK, AHNAK2, AIFM1, AIMP1, AIMP2, AK2, AKAP13, AKAP17A, AKAP8, AKAP8L, AKAP9, AKR1A1, ALB, ALDOA, ALDOC, ANKHD1, ANKRD11, ANPEP, ANXA1, AP1B1, AP1G1, AP1M1, AP2A1, AP2A2, AP2B1, AP2M1, AP2S1, AP3B1, AP3D1, AP3S1, APOOL, APP, ARCN1, ARGLU1, ARHGAP23, ARHGDIA, ARHGEF10, ARHGEF2, ARID2, ARL6IP4, ARMCX5, ARPC1A, ARPC1B, ARPC2, ARPC3, ARPC4, ARPC5, ARPC5L, ASH1L, ASPH, ATAD3A, ATAD3B, ATAD5, ATIC, ATP1A1, ATP2A2, ATP5F1A, ATP5F1B, ATP5F1C, ATP5MF, ATP5MG, ATP5MK, ATP5PD, ATP5PF, ATP5PO, ATRX, ATXN7, ATXN7L3, AURKAIP1, BACC1, BAG2, BAIAP2, BANF1, BAZ1A, BBX, BCAS2, BCL6, BCLAF1, BDH1, BICRA, BLM, BLMH, BMI1, BOP1, BPTF, BRD7, BRD9, BRI3BP, BRIX1, BSG, BST2, BTF3, BUB3, BUD13, BYSL, C11orf98, C18orf21, C19orf33, C19orf47, C19orf53, C1QBP, C1orf35, C6, C9, CAAP1, CACTIN, CAD, CALD1, CALML3, CALML5, CALU, CAND1, CAP1, CAPN1, CAPN2, CAPNS1, CAPZA1, CAPZA2, CAPZB, CAV1, CAV2, CAVIN1, CAVIN2, CAVIN3, CBR1, CBX1, CBX3, CBX4, CCDC47, CCDC59, CCDC86, CCN1, CCN2, CCNK, CCNL1, CCNT1, CCSER2, CCT2, CCT3, CCT4, CCT6A, CCT8, CD2BP2, CD59, CDC42, CDC42BPA, CDC5L, CDIPT, CDK11A, CDK11B, CDK13, CDK16, CDK17, CDK9, CEBPZ, CENPV, CEP131, CEP170, CEP350, CEP43, CEP97, CEPT1, CFAP20, CFAP410, CFL1, CHCHD1, CHCHD3, CHD3, CHD4, CHD6, CHERP, CHTF8, CIRSR, CISD3, CKAP2, CKAP4, CKAP5, CKB, CLIC1, CLINT1, CLTB, CLTC, CNDP2, CNP, COL17A1, COL1A1, COL5A2, COPA, COPB1, COPE, COPS3, COQ8A, COQ8B, CORO1C, COTL1, COX20, COX6C, COXFA4, CPSF1, CPSF2, CPSF3, CPSF4, CPT1A, CRIP2, CSNK1A1, CSNK1E, CSRP1, CSTA, CTCF, CTU1, CUL5, CWC25, CWF19L2, CXXC1, CYC1, DARS1, DAXX, DCD, DCTN4, DDAH1, DDX10, DDX17, DDX18, DDX21, DDX23, DDX24, DDX27, DDX28, DDX41, DDX46, DDX47, DDX5, DDX52, DDX54, DDX56, DDX60, DECR1, DEK, DGAT1, DHCR7, DHRS7B, DHX15, DHX37, DIDO1, DIMT1, DKC1, DLG5, DNAH8, DNAJA1, DNAJA2, DNAJA3, DNAJB6, DNAJC16, DNAJC21, DNAJC9, DNTTIP1, DNTTIP2, DPM1, DPY30, DPYSL2, DRG1, DSC1, DSG1, DSG2, DSG3, DSP, DST, DTWD2, DYNC1H1, DYNC2I1, DYNC2I2, DYNLL1, DYNLL2, DYNLT1, DYNLT2B, EBNA1BP2, EBP, ECH1, EEF1D, EEF1E1, EEF1G, EEF2, EEFSEC, EFTUD2, EHD2, EIF1, EIF2B1, EIF2B2, EIF2B3, EIF2B4, EIF2B5, EIF2S1, EIF2S2, EIF3D, EIF3M, EIF4A3, EIF4H, EIF5B, EIF6, ELAVL1, ELL2, ELOA, ELOB, ELP1, ELP3, EMD, ENO1, ENY2, EPRS1, ERAL1, ERCC3, ERCC6, ERH, ERLIN1, ERLIN2, ESF1, ESYT2, EWSR1, EXD2, EXOC1, EXOC2, EXOC3, EXOC4, EZR, FAF2, FAM110C, FAM111A, FAM120A, FAM193A, FAM193B, FAM76A, FAM76B, FARP1, FARSA, FASN, FAU, FBL, FBLL1, FBLN5, FEN1, FHL1, FHL2, FIP1L1, FKBP1A, FKBP8, FLG, FLG2, FLII, FLNA, FLNB, FMOD, FN1, FRG1, FSCN1, FSTL1, FTSJ3, FUS, G3BP1, GAPDH, GAR1, GATAD2A, GATAD2B, GCN1, GEMIN2, GLO1, GLYR1, GNB1, GNG12, GNL2, GNL3, GNL3L, GNPAT, GOT2, GPAM, GPATCH1, GPATCH4, GPATCH8, GPI, GRN, GRPEL1, GSN, GSTO1, GSTP1, GTF2H1, GTF2H3, GTF2H4, GTF2H5, GTF2I, GTPBP4, GTPBP6, GULP1, H1-0, H1-1, H1-10, H1-2, H1-3, H1-4, H1-5, H4C1, HACD3, HADHA, HADHB, HBA1, HDAC1, HDAC2, HDLBP, HECTD4, HIGD1A, HMGA1, HMGB2, HMGXB4, HNRNPA0, HNRNPA2B1, HNRNPA3, HNRNPD, HNRNPDL, HNRNPF, HNRNPH1, HNRNPH3, HNRNPK, HNRNPM, HNRNPU, HOXA5, HP1BP3, HRNR, HSD17B10, HSD17B12, HSP90AA1, HSP90AB1, HSP90B1, HSPA4, HSPA5, HSPA8, HSPA9, HSPB1, HSPD1, HSPE1, HSPH1, HTRA1, IARS1, IBTK, IFI16, IGF2BP3, IGFBP2, IGFBP3, IGFBP5, IGFN1, ILF3, ILK, IMMT, IMP3, IMP4, INAVA, INO80, INO80B, INO80C, INTS6, IPO9, IQGAP1, ITGA6, ITGB1, ITGB4, IVL, JPH1, JPH2, JUP, KANK2, KARS1, KAT2A, KATNAL2, KCNIP3, KEAP1, KHDRBS1, KIAA1217, KIF14, KIF2A, KLF5, KMT2A, KNOP1, KPLCE, KPNA2, KPNB1, KPRP, KRR1, KRT1, KRT10, KRT13, KRT14, KRT15, KRT16, KRT17, KRT18, KRT19, KRT2, KRT3, KRT4, KRT5, KRT6A, KRT6B, KRT7, KRT72, KRT77, KRT78, KRT8, KRT80, KRT85, KRT9, KTN1, LAD1, LAMA3, LAMB1, LAMB3, LAMC1, LAMC2, LARS1, LAS1L, LASP1, LBR, LDHA, LDHB, LETMD1, LGALS1, LGALS7, LIMS1, LLPH, LMNA, LMO7, LRPPRC, LRRC59, LSM5, LTN1, LTV1, LUC7L, LUC7L2, LUC7L3, LYAR, LYZ, MACF1, MACO1, MACROH2A1, MAGT1, MAP3K20, MAP4, MAP7, MAP7D1, MAP7D3, MAPKAP1, MAPKBP1, MARCKS, MARK2, MBD2, MBNL1, MCCC1, MCCC2, MCM3AP, MDH1, MDH2, MEAF6, MED1, MED14, MED17, MED19, MED20, MED27, MED9, METTL13, METTL15, MFAP1, MGST1, MGST3, MIDEAS, MIF, MINK1, MLLT1, MLLT10, MLLT11, MLLT6, MMP19, MOGS, MPHOSPH10, MPHOSPH8, MPRIP, MRPL14, MRPL16, MRPL22, MRPL30, MRPL40, MRPL41, MRPL48, MRPS12, MRPS15, MRPS21, MRPS26, MRPS34, MSL1, MSL2, MSN, MT1F, MTA1, MTA2, MTCH1, MTCL2, MTDH, MTMR1, MTPAP, MTREX, MVP, MYBBP1A, MYCBP2, MYH10, MYH14, MYH9, MYL6, MYL6B, MYO1B, MYO1C, MYO1D, MYO1E, MYO5A, MYO6, MYO9A, MYO9B, NACA, NASP, NAT10, NAV2, NBR1, NCAN, NCBP2AS2, NDUFA11, NDUFA8, NDUFA9, NDUFB4, NDUFS5, NDUFS7, NEK1, NEMF, NFXL1, NGDN, NHP2, NHSL3, NIFK, NKAP, NKTR, NMT1, NNMT, NOB1, NOC3L, NOC4L, NOL10, NOL12, NOL9, NOM1, NONO, NOP14, NOP16, NOP53, NOP56, NOP58, NPAT, NPM1, NPM3, NR3C1, NRDE2, NSD2, NSD3, NT5E, NTPCR, NUCB1, NUCLEOLIN, NUFIP1, NUMA1, NUMB, NUP153, NUP62, NUP98, OCIAD2, OSBPL8, OTUB1, OXA1L, P4HA1, P4HA2, P4HB, PA2G4, PAICS, PAK1IP1, PAK6, PAM16, PAN2, PAN3, PARK7, PARL, PARP1, PBRM1, PC, PCBP1, PCCA, PCCB, PCM1, PCNA, PDF, PDHB, PDIA3, PDIA5, PDIA6, PDLIM1, PDLIM5, PDLIM7, PDS5B, PEBP1, PELP1, PES1, PEX11B, PFKP, PFN1, PGAM5, PGD, PGK1, PHB2, PHC2, PHF10, PHF3, PHF6, PHF8, PHGDH, PHLDB2, PIMREG, PIP, PISD, PKM, PKP1, PKP2, PKP3, PLCD3, PLCH2, PLD1, PLEC, PLEKHA4, PLEKHA5, PLRG1, PNPLA6, PNPLA8, POF1B, POLDIP3, POLR1E, POLR1G, POLR2A, POLR2B, POLR2C, POLR2E, POLR2I, POM121, POM121C, POP1, POP4, PPIA, PPIB, PPIG, PPIL1, PPIL3, PPIL4, PPP1CA, PPP1CB, PPP1R13B, PPP1R13L, PPT1, PRDX1, PRDX2, PRDX4, PRDX5, PRDX6, PRKAR2A, PRKDC, PRMT5, PRP4K, PRPF19, PRPF3, PRPF31, PRPF38A, PRPF38B, PRPF4, PRPF40A, PRPF6, PRPF8, PRR11, PRRC2B, PSAP, PSMA3, PSMA4, PSMC2, PSMD11, PSMD3, PSMD4, PSMD5, PTDSS1, PTGES, PTGES2, PTMA, PTPMT1, PTPN13, PTPN14, PTPRK, PTPRT, PTPRU, PUF60, PYGB, PYGL, QPCTL, RAB34, RABL6, RACK1, RAE1, RAI14, RALGAPA1, RALGAPB, RAN, RARS1, RAVER1, RBBP4, RBBP5, RBBP6, RBBP7, RBFA, RBM14, RBM15B, RBM17, RBM22, RBM25, RBM39, RBM5, RBM8A, RBMX2, RCN1, RCN2, RDX, RECQL, RER1, RFC1, RFC2, RFC3, RFC4, RFC5, RGL2, RHBDF2, RICTOR, RIF1, RING1, RIOK1, RIOK2, RIOX1, RMP64, RNASEL, RNF2, RNF214, RNF7, RNGTT, RNPS1, RP9, RPL10, RPL10A, RPL11, RPL12, RPL13, RPL14, RPL15, RPL17, RPL18, RPL18A, RPL19, RPL21, RPL22, RPL22L1, RPL23, RPL23A, RPL24, RPL27, RPL27A, RPL28, RPL29, RPL3, RPL30, RPL31, RPL32, RPL34, RPL35, RPL36A, RPL36AL, RPL37, RPL37A, RPL38, RPL4, RPL5, RPL6, RPL7, RPL7A, RPL7L1, RPL8, RPL9, RPLP1, RPLP2, RPN1, RPN2, RPP30, RPP38, RPP40, RPS10, RPS11, RPS12, RPS13, RPS14, RPS15, RPS15A, RPS16, RPS17, RPS18, RPS19, RPS19BP1, RPS2, RPS20, RPS21, RPS23, RPS24, RPS25, RPS27, RPS27L, RPS28, RPS29, RPS3, RPS3A, RPS5, RPS6, RPS7, RPS8, RPS9, RPSA, RRBP1, RRP1, RRP12, RRP1B, RSBN1, RSBN1L, RSL1D1, RSL24D1, RTCB, RTKN, RUVBL1, RUVBL2, S100A11, S100A14, S100A16, S100A6, S100A8, S100A9, SACK1A, SACK1B, SACK1H, SAP30BP, SART1, SBF1, SCAF1, SCFD1, SDAD1, SDC4, SDCBP, SEC13, SEC16A, SEC61A1, SEC61B, SECISBP2, SENP1, SENP3, SERBP1, SERPINB12, SERPINB5, SERPINF1, SERPINH1, SETD5, SF1, SF3A1, SF3A3, SF3B1, SF3B2, SF3B3, SF3B4, SF3B5, SFN, SFPQ, SFRP1, SFSWAP, SFXN2, SFXN3, SFXN4, SGF29, SGO2, SGPL1, SH3BP4, SH3RF2, SHROOM3, SIN3A, SINHCAF, SKP1, SLC16A1, SLC16A3, SLC16A7, SLC1A5, SLC25A1, SLC25A10, SLC25A11, SLC25A12, SLC25A13, SLC25A19, SLC25A3, SLC25A4, SLC25A40, SLC25A43, SLC25A5, SLC25A6, SLC2A1, SLC30A9, SLC35E1, SLC3A2, SLC7A5, SLIT2, SLU7, SLX9, SMARCA2, SMARCA4, SMARCA5, SMARCB1, SMARCC1, SMARCC2, SMARCD2, SMARCE1, SMN1, SMTN, SND1, SNIP1, SNRNP200, SNRNP40, SNRPA1, SNRPB2, SNRPD1, SNRPD2, SNRPD3, SNRPF, SNTB2, SNU13, SNW1, SON, SP1, SP110, SP2, SPARC, SPATS2L, SPICE1, SPIRE1, SPTAN1, SPTY2D1, SQOR, SREK1, SREK1IP1, SRM, SRP14, SRP68, SRP72, SRP9, SRPK1, SRPK2, SRRM1, SRRM2, SRSF11, SSBP1, SSR1, SSR3, SSR4, SSRP1, STEEP1, STOM, STON2, STT3B, SUGT1, SUPT16H, SUPT20H, SUPT3H, SUPT7L, SURF6, SVIL, SYNCRIP, TADA1, TADA2B, TADA3, TAF10, TAF15, TAF2, TAF4, TAF5L, TAF6, TAF6L, TAF8, TAGLN, TAGLN2, TALDO1, TAOK2, TBC1D2, TBL1XR1, TBL2, TCERG1, TCOF1, TCP1, TECR, TEX10, TFAM, TFB2M, TFG, TFPI, TGFBI, THAP4, THBS1, THOC1, THOC2, THRAP3, THY1, TIMM13, TIMM21, TIMM50, TIMMDC1, TIMP2, TIMP3, TK1, TKT, TLN1, TMCO1, TMEM165, TMEM33, TMEM43, TMEM63A, TMOD2, TMOD3, TMPO, TMSB10, TMSB4X, TMT1A, TNC, TNRC6A, TOMM20, TOMM22, TOMM7, TOP1, TOP2B, TPI1, TPM1, TPM3, TPM4, TPP2, TPR, TRAM1, TRAP1, TRIM14, TRIM25, TRIM28, TRIM29, TRIM32, TRIM33, TRIM65, TRIP12, TRIP6, TRMT10C, TRMT2A, TRRAP, TSPO, TSR1, TSR3, TTC13, TTC3, TTF1, TUBA1B, TUBA1C, TUBA4A, TUBB, TUBB2A, TUBB2B, TUBB3, TUBB4A, TUBB4B, TUBB6, TUBB8, TUBGCP3, TUBGCP4, TUFM, TUSC3, TWF1, TXN, TXNIP, TXNRD1, U2AF2, U2SURP, UBA1, UBA52, UBAP2L, UBE3C, UBTF, UFL1, UFM1, UIMC1, UPF1, UPF2, UPF3B, UQCC5, UQCR10, UQCRC2, UQCRFS1, UQCRQ, USP14, USP16, USP43, UTP14A, UTP20, UTP3, VARS1, VCL, VCP, VDAC1, VEZF1, VIM, VKORC1, VRK2, VTA1, VTN, VWA8, WBP11, WDR1, WDR18, WDR33, WDR77, WIZ, XPC, XPOT, XRCC5, YBX1, YME1L1, YTHDF2, YWHAB, YWHAE, YWHAG, YWHAH, YWHAQ, YWHAZ, ZBED6, ZBTB21, ZBTB41, ZBTB7A, ZC2HC1A, ZC3H14, ZC3H15, ZC3H18, ZC3H8, ZC3HAV1, ZCCHC17, ZCCHC4, ZFC3H1, ZFP37, ZFP64, ZKSCAN1, ZMYND8, ZNF148, ZNF219, ZNF281, ZNF451, ZNF462, ZNF512, ZNF512B, ZNF593, ZNF598, ZNF608, ZNF609, ZNF638, ZNF706, ZNF800
Column: elife-44597-fig2-data1.xlsx-Raw_MCF10A_D2_domain_vs_Beads-Gene_names

Genes (1227): AATF, ABCD3, ABCF1, ABCF2, ABLIM3, ACAA2, ACADVL, ACAP1, ACAT1, ACOT9, ACSL1, ACTB, ACTBL2, ACTG1, ACTL6A, ACTN1, ACTN4, ACTR2, ACTR3, ADAMTSL4, ADNP, AFDN, AFF1, AFF4, AFG3L2, AGAP3, AGFG1, AGK, AHCTF1, AHNAK, AHNAK2, AIFM1, AKAP13, AKAP17A, AKAP8, AKAP8L, AKAP9, ALB, ALDH3A2, ALDOA, ALDOC, ANKHD1, ANKRD11, ANPEP, ANXA1, AP1B1, AP1G1, AP1M1, AP2A1, AP2A2, AP2B1, AP2M1, AP2S1, AP3D1, AP3S1, APOOL, APP, ARAF, ARCN1, ARF4, ARGLU1, ARHGAP23, ARHGDIA, ARHGEF2, ARID2, ARL6IP4, ARMCX5, ARPC1A, ARPC1B, ARPC2, ARPC3, ARPC4, ARPC5, ARPC5L, ARRB2, ASPH, ATAD3A, ATAD3B, ATAD5, ATP1A1, ATP5F1A, ATP5F1B, ATP5F1C, ATP5MF, ATP5MG, ATP5MK, ATP5PD, ATP5PF, ATP5PO, ATRX, ATXN2L, ATXN7, ATXN7L3, BACC1, BAG2, BAG3, BAIAP2, BANF1, BBX, BCL6, BCLAF1, BDH1, BLM, BLVRB, BMI1, BMP2K, BPTF, BRD7, BRI3BP, BRIX1, BSG, BTBD10, BUD13, C11orf98, C19orf47, C1QBP, C1orf35, C2CD2, C5, C6, C8A, C8B, C8G, C9, CAAP1, CACTIN, CAD, CALD1, CALML3, CALML5, CALU, CAPN1, CAPN2, CAPRIN1, CAPZA1, CAPZA2, CAPZB, CARD6, CARM1, CAV1, CAV2, CAVIN1, CAVIN2, CAVIN3, CBX1, CBX3, CBX4, CBX8, CCDC47, CCDC59, CCN1, CCNL1, CCNT1, CCSER2, CCT2, CCT4, CD109, CD2BP2, CD59, CDC42, CDC42BPA, CDC5L, CDH13, CDIPT, CDK16, CDK17, CDK5RAP2, CDK9, CEBPZ, CENPV, CEP131, CEP170, CEP170B, CEP350, CEP43, CEPT1, CFAP410, CFL1, CHCHD1, CHCHD3, CHD3, CHD4, CHD9, CHERP, CHTF8, CIRSR, CISD3, CKAP2, CKAP4, CKB, CLIC1, CLINT1, CNIH4, CNOT12, CNP, COL17A1, COPA, COPB1, COPE, COQ8A, COQ8B, COX20, COX6C, COXFA4, CPSF1, CPSF2, CPSF3, CPSF4, CPT1A, CRIP2, CS, CSNK1A1, CSNK1D, CSNK1E, CSRP1, CSTA, CTCF, CTSB, CTTN, CTU1, CUL5, CWC25, CWF19L2, CXXC1, CYC1, DAB2IP, DARS1, DAXX, DCD, DCTN4, DDAH1, DDB1, DDX1, DDX17, DDX18, DDX23, DDX28, DDX41, DDX46, DDX47, DDX5, DDX52, DDX54, DDX55, DDX56, DDX6, DDX60, DDX60L, DECR1, DEK, DERL2, DHCR7, DHX15, DHX37, DIDO1, DIMT1, DKC1, DLG5, DNAH8, DNAJA1, DNAJA2, DNAJA3, DNAJB11, DNAJB6, DNAJC10, DNAJC16, DNAJC21, DNTTIP1, DOCK7, DPM1, DPY30, DPYSL2, DRG1, DSC1, DSG1, DSG2, DSG3, DSP, DST, DTWD2, DUSP11, DYNC1H1, DYNC2I1, DYNC2I2, DYNLL1, DYNLL2, DYNLT1, DYNLT2B, EEF1D, EEF1E1, EEF1G, EEF2, EEFSEC, EFTUD2, EHMT2, EIF2B2, EIF2B4, EIF2B5, EIF2S1, EIF2S2, EIF3D, EIF4A3, EIF5B, EIF6, ELFN2, ELL, ELOA, ELOB, ELOC, ELP1, ELP3, EMD, ENO1, ENO3, ENY2, EPB41L4B, EPRS1, ERCC3, ERH, ERLIN1, ERLIN2, ESF1, ESYT2, EWSR1, EXD2, EXOC1, EXOC2, EXOC3, EXOC4, F2, FAF2, FAM110C, FAM120A, FAM120C, FAM193A, FAM193B, FAM76A, FAM76B, FARP1, FARP2, FARSA, FASN, FASTKD5, FAU, FBL, FBXO45, FEN1, FHL1, FHL2, FIP1L1, FIZ1, FKBP8, FLG, FLG2, FLII, FLNA, FLNB, FMOD, FMR1, FN1, FOXP2, FRG1, FSCN1, FSTL1, FTSJ3, FUS, FXR1, G3BP1, G3BP2, GAPDH, GAR1, GATAD2B, GCDH, GCN1, GLUL, GLYR1, GNB1, GNB3, GNG12, GNL2, GNL3, GNL3L, GNPAT, GPAM, GPATCH4, GPATCH8, GRN, GSN, GSTP1, GTF2H1, GTF2H3, GTF2H4, GTF2I, GTPBP4, GTPBP6, H1-0, H1-1, H1-10, H1-2, H1-3, H1-4, H1-5, H4C1, HACD3, HADHA, HADHB, HAX1, HDAC1, HDAC2, HELZ, HERC2, HIGD1A, HMGXB4, HNRNPA2B1, HNRNPD, HNRNPDL, HNRNPF, HNRNPH1, HNRNPH2, HNRNPH3, HNRNPK, HNRNPM, HNRNPU, HNRNPUL1, HOOK2, HOXA5, HP1BP3, HRNR, HSBP1, HSD17B12, HSP90AA1, HSP90AB1, HSP90B1, HSPA5, HSPA8, HSPA9, HSPB1, HSPD1, HSPE1, HTRA1, IBTK, IFI16, IGF2BP2, IGF2BP3, IGFBP2, IGFBP3, IGFBP5, ILF3, ILK, IMMT, IMP3, IMP4, INAVA, INO80B, INO80C, INTS6, IPO5, IPO9, IQGAP1, IQSEC1, ITGA6, ITGB4, JPH1, JUP, KANK2, KAT2A, KCMF1, KCNIP3, KEAP1, KHDRBS1, KIAA1217, KIF14, KIF23, KIF2A, KLF5, KMT2A, KNOP1, KPNB1, KPRP, KRT1, KRT10, KRT13, KRT14, KRT15, KRT16, KRT17, KRT18, KRT19, KRT2, KRT3, KRT36, KRT4, KRT5, KRT6A, KRT6B, KRT6C, KRT7, KRT72, KRT78, KRT79, KRT8, KRT85, KRT9, KTN1, LAD1, LAMA3, LAMB1, LAMB3, LAMC1, LAMC2, LARP1, LAS1L, LASP1, LBR, LDHA, LDHB, LGALS1, LGALS3, LGALS3BP, LIMS1, LLPH, LMNA, LMNB1, LMO7, LOX, LRPPRC, LRRC59, LTV1, LUC7L, LUC7L2, LUC7L3, LUZP1, LYAR, MACF1, MACO1, MACROH2A1, MAGT1, MAP3K20, MAP4, MAP4K4, MAP7, MAP7D1, MAP7D3, MAPKAP1, MAPKBP1, MARCKS, MARK2, MARK3, MAST2, MATR3, MBD2, MCM3AP, MCM7, MDH1, MDH2, MEAF6, MED14, MED17, MED19, MED27, MED9, METTL15, MGST1, MGST3, MICOS13, MIDEAS, MIF, MINK1, MKRN2, MLF2, MLLT1, MLLT10, MLLT6, MMP19, MMS19, MOGS, MOV10, MPHOSPH10, MPHOSPH8, MPRIP, MRPL14, MRPL16, MRPL22, MRPL24, MRPL30, MRPL4, MRPL40, MRPL41, MRPS12, MRPS15, MRPS21, MRPS34, MSH6, MSL1, MSN, MT-CO2, MT1F, MTA2, MTCH1, MTCL1, MTCL2, MTDH, MTFR1L, MTMR1, MTO1, MTREX, MTUS1, MVP, MYBBP1A, MYCBP2, MYH10, MYH14, MYH9, MYL6, MYL6B, MYO1B, MYO1C, MYO1D, MYO1E, MYO5A, MYO5C, MYO6, MYO9A, MYO9B, NAT10, NAV1, NAV2, NBR1, NDE1, NDUFA11, NDUFA9, NDUFB4, NDUFS1, NDUFS5, NDUFS7, NEK1, NFX1, NFXL1, NGDN, NHSL3, NIFK, NKTR, NMT1, NOB1, NOC3L, NOC4L, NOL12, NOL9, NOM1, NOP14, NOP16, NOP53, NOP56, NOP58, NOP9, NPM1, NPM3, NR3C1, NRDE2, NT5E, NTPCR, NUCB1, NUCLEOLIN, NUFIP1, NUFIP2, NUMA1, NUMB, NUP153, NUP205, NUP214, NUP62, NUP88, NUP98, OCIAD2, OFD1, OTUD4, OXA1L, P4HA1, P4HA2, P4HB, PA2G4, PABPC1, PABPC4, PAICS, PAK1IP1, PAK6, PAM16, PAN2, PAN3, PARD3, PARL, PARP1, PBRM1, PC, PCBP1, PCK2, PCM1, PDE7A, PDF, PDIA3, PDLIM5, PDLIM7, PDS5B, PDZD11, PEA15, PEBP1, PELP1, PES1, PFKP, PFN1, PGAM5, PGK1, PHB2, PHC2, PHC3, PHF6, PHF8, PHGDH, PHLDB2, PIMREG, PISD, PKM, PKP2, PKP3, PKP4, PLCD3, PLCH2, PLEC, PLEKHA4, PLEKHA5, PLEKHA6, PLG, PML, PNPLA6, PNPLA8, POLDIP3, POLR1G, POLR2A, POLR2B, POLR2C, POLR2I, POM121, POM121C, POP1, PPHLN1, PPIA, PPIB, PPIL3, PPP1CB, PPP1R12A, PPP1R13B, PPP1R13L, PPP6C, PPT1, PPTC7, PRDX1, PRDX2, PRDX4, PRDX5, PRDX6, PRKAR1A, PRKAR2A, PRKDC, PRMT5, PRP4K, PRPF19, PRPF38B, PRPF6, PRPF8, PRR11, PRRC2B, PRRC2C, PSMD3, PSMD5, PTDSS1, PTGES, PTGES2, PTMA, PTPMT1, PTPN13, PTPN14, PTPN3, PTPRK, PTPRT, PTPRU, PUF60, QPCTL, RAB34, RABL6, RACGAP1, RACK1, RAE1, RAI14, RALGAPA1, RALGAPB, RAN, RARS1, RASAL2, RAVER1, RBBP4, RBBP5, RBBP6, RBBP7, RBFA, RBM14, RBM15B, RBM17, RBM22, RBM39, RBM8A, RBMX2, RCN1, RCN2, RECQL, RER1, RFC1, RFC2, RFC3, RFC4, RFC5, RGL2, RHBDF2, RICTOR, RIN1, RING1, RIOK1, RIOX1, RNASEL, RNF2, RNF213, RNF214, RNGTT, RP9, RPL10, RPL10A, RPL11, RPL12, RPL13, RPL13A, RPL14, RPL15, RPL17, RPL18, RPL18A, RPL19, RPL21, RPL22, RPL22L1, RPL23, RPL23A, RPL24, RPL26, RPL26L1, RPL27, RPL27A, RPL28, RPL29, RPL3, RPL30, RPL31, RPL32, RPL34, RPL35, RPL36, RPL36A, RPL36AL, RPL37, RPL37A, RPL38, RPL4, RPL5, RPL6, RPL7, RPL7A, RPL7L1, RPL8, RPL9, RPLP1, RPLP2, RPN1, RPN2, RPP30, RPP38, RPS10, RPS11, RPS12, RPS13, RPS14, RPS15, RPS15A, RPS16, RPS17, RPS18, RPS19, RPS19BP1, RPS2, RPS20, RPS23, RPS24, RPS25, RPS27, RPS27L, RPS28, RPS29, RPS3, RPS3A, RPS5, RPS6, RPS7, RPS8, RPS9, RPSA, RRBP1, RRP1, RRP12, RRP1B, RSBN1, RSBN1L, RSL24D1, RTCB, RTKN, RTRAF, RUVBL1, RUVBL2, S100A14, S100A16, S100A6, SACK1A, SACK1B, SACK1F, SACK1H, SAMM50, SAP30BP, SART1, SAV1, SBF1, SBF2, SCAF1, SDAD1, SDC4, SEC13, SEC16A, SEC61A1, SEC61B, SENP1, SERBP1, SERPINB5, SERPINC1, SERPINH1, SETD5, SF1, SF3B1, SF3B2, SF3B3, SF3B4, SFN, SFPQ, SFRP1, SFXN2, SFXN3, SFXN4, SGF29, SGO2, SGPL1, SH3RF2, SHROOM3, SINHCAF, SIPA1L2, SKP1, SLAIN2, SLC16A1, SLC16A3, SLC16A7, SLC1A5, SLC25A1, SLC25A10, SLC25A11, SLC25A12, SLC25A13, SLC25A22, SLC25A3, SLC25A4, SLC25A40, SLC25A43, SLC25A5, SLC25A6, SLC2A1, SLC30A9, SLC35E1, SLC3A2, SLC7A5, SLIT2, SLTM, SLU7, SLX9, SMARCA5, SMARCB1, SMARCC1, SMARCC2, SMARCD2, SMTN, SNAP23, SNAPIN, SND1, SNRNP200, SNRNP40, SNRPD2, SNRPD3, SNRPE, SNTB2, SNU13, SNW1, SON, SOS1, SP1, SP2, SPARC, SPIRE1, SQOR, SREK1, SREK1IP1, SRP14, SRP68, SRP72, SRP9, SRRM1, SRRM2, SRSF11, SSBP1, SSR3, SSR4, STOM, STON2, STT3B, SUGT1, SUPT20H, SUPT3H, SUPT7L, SURF4, SURF6, SVIL, TADA1, TADA2B, TADA3, TAF10, TAF15, TAF2, TAF4, TAF5L, TAF6L, TAF8, TAGLN, TAGLN2, TAOK2, TARDBP, TASOR, TASOR2, TBL1XR1, TBL2, TBX2, TCERG1, TCOF1, TCP1, TECR, TEX10, TFAM, TFB2M, TFG, TFPI, TGFBI, THAP4, THBS1, THRAP3, THY1, TIMM13, TIMM21, TIMM50, TIMMDC1, TIMP2, TIMP3, TJP2, TK1, TKT, TLN2, TMCO1, TMEM126A, TMEM165, TMEM33, TMOD3, TMPO, TMSB10, TMSB4X, TNC, TNRC6B, TNS4, TOMM20, TOMM7, TOP1, TOP2B, TOPORS, TOR1AIP2, TPI1, TPM1, TPM3, TPM4, TRAF2, TRAF4, TRAFD1, TRERF1, TRIM14, TRIM25, TRIM28, TRIM29, TRIM32, TRIM8, TRIP12, TRIP6, TRMT10C, TRMT2A, TRMT61B, TRRAP, TSLIG3A, TSPO, TSR1, TSR3, TTC3, TUBA1B, TUBA1C, TUBA4A, TUBAL3, TUBB, TUBB3, TUBB4A, TUBB4B, TUBB6, TUBB8, TUBGCP2, TUBGCP3, TUBGCP4, TUBGCP6, TUFM, TWF1, TXN, U2AF2, U2SURP, UBA1, UBA52, UBAC2, UBAP2, UBAP2L, UBE3C, UBTF, UNC45A, UPF1, UPF2, UPF3A, UPF3B, UQCC5, UQCR10, UQCRC2, UQCRQ, USP16, USP31, USP43, USP54, UTP20, UTP3, VCL, VDAC1, VDAC2, VEZF1, VIM, VPS8, VRK2, VTN, VWA8, WASHC4, WDR18, WDR33, WDR77, WIZ, XPO1, XPOT, XRCC6, YBX1, YBX3, YIPF5, YLPM1, YME1L1, YTHDF2, YWHAB, YWHAE, YWHAG, YWHAH, YWHAQ, YWHAZ, ZBED6, ZBTB1, ZBTB21, ZBTB7A, ZC2HC1A, ZC3H14, ZC3H15, ZC3H18, ZC3H8, ZC3HAV1, ZCCHC17, ZCCHC4, ZFC3H1, ZFP64, ZKSCAN4, ZKSCAN8, ZMYM4, ZNF106, ZNF219, ZNF281, ZNF316, ZNF451, ZNF462, ZNF467, ZNF512B, ZNF593, ZNF598, ZNF638, ZNF706, ZNF740, ZNF800
Column: elife-44597-fig2-data1.xlsx-Raw_MCF10A_K-ICD_vs_K-D2-Gene_names

Paper: PMC6440744 (part 2 of 4)
